Paper: PMC5745589
Source: Rummagene, which extracts columns of genes from supplementary tables. Genes are given as human symbols even where the study used another organism, and not in the table's order.

Column: 12864_2017_4404_MOESM1_ESM.docx-5-R_ornativentris_s29_tadpole_body
Genes (12): RACGAP1 CANX RAB7A OSBPL1A DNM2 CTSV LGMN SH3GL2 CTSS ACTR1A SAR1B CTSE
